Paper: PMC12306463
Gene lists read by software from the paper's tables and supplementary files (Rummagene). Names were converted to human gene symbols, whatever the organism studied; row order is not kept.

Column: bmjopen-15-7-s001.docx-0-S_No
Genes (22): KRT1, KRT10, KRT14, KRT15, KRT16, KRT17, KRT18, KRT19, KRT20, KRT23, KRT24, KRT25, KRT26, KRT27, KRT3, KRT31, KRT32, KRT34, KRT4, KRT5, KRT7, KRT9
